Paper: PMC11392346
Gene lists read by software from the paper's tables and supplementary files (Rummagene). Names were converted to human gene symbols, whatever the organism studied; row order is not kept.

Column: ppat.1012503.s013.xlsx-downreg_genes_input_list-Unnamed_2
Genes (30): KRIT1, MRM1, MRPL1, MRPL11, MRPL12, MRPL17, MRPL20, MRPL23, MRPL24, MRPL3, MRPL32, MRPL35, MRPL36, MRPL37, MRPL38, MRPL4, MRPL49, MRPL51, MRPS12, MRPS17, MRPS28, MRPS35, MRPS5, MRPS9, OXA1L, SIM1, SURF6, TIMM44, TOMM20, TOMM40

Column: ppat.1012503.s013.xlsx-downreg_genes_input_list-Unnamed_22
Genes (22): DKC1, MAK16, MRPL15, NHP2, NOP56, NOP58, PDCD11, PES1, PUM3, RAP1GDS1, RPL27A, RPL3, RPL5, RPS12, RPS13, RPS2, RPS3, RRP1, SCARF2, TIMM13, TMA16, TSR1
